Paper: PMC8130140
Source: Rummagene, which extracts columns of genes from supplementary tables. Genes are given as human symbols even where the study used another organism, and not in the table's order.

Column: 12263_2021_688_MOESM4_ESM.docx-0-Gene_Symbol
Caption: Results from the transcriptomics analyses are presented in Supplementary Table **3**  Additional file 4: Supplementary Table 3. Transcriptomics results for significant (p<0.05) changes in gene expression from week 0 to week 8 in BBP group
Genes (45): ABTB1 AMPD2 ANKRD13D AP5M1 ATP6V0B CDA CHPF2 CXCR2 DNTTIP2 EIF2S1 EXOC3L2 FOLR3 HPS3 ICAM3 IMPDH1 INTS13 LST1 MAP2K3 MAPK3 MTX1 NARF NCF4 NQO2 NT5C3A NUP214 OBI1 OXER1 PDLIM7 PGLYRP1 RGL4 RIPOR2 S100A8 SKP2 SLC11A1 SLC12A9 SSB TALDO1 TAX1BP1 TGM3 TMEM120A UBR1 UQCRB WNT9B ZC3H15 ZNF652
